Gene lists read by software from the paper's tables and supplementary files (Rummagene). Names were converted to human gene symbols, whatever the organism studied; row order is not kept.

Genes (19): ABCA1, ABCG5, ABCG8, ACAT2, ACOX1, FAS, GAPDH, LDLR, MTTP, NPC1L1, PCSK9, SIRT1, SIRT2, SIRT3, SIRT4, SIRT5, SIRT6, SIRT7, SREBF2
Column: foods-10-02852.nxml--Genes
Caption: were designed by Beacon Designer (Premier Biosoft, Palo Alto, CA, USA), according to GenBank (**Table 1**)  The primer sequences for qRT-PCR analysisSR-B1NPC1L1ABCA1MTTPACAT2SREBP2HMGRLDLRPCSK9ABCG5ABCG8SREBP1cACCFASSCD-1CPT1ACOXSIRT1SIRT2SIRT3SIRT4SIRT5SIRT6SIRT7GAPDH

Paper: PMC8624570
